Paper: PMC12143871
Source: Rummagene, which extracts columns of genes from supplementary tables. Genes are given as human symbols even where the study used another organism, and not in the table's order.

Column: Supplementary_material-Suppl.2-s2.docx-1-Gene
Genes (6): APOB ATM ATRX EXT2 FGFR1 NF1
